Gene lists read by software from the paper's tables and supplementary files (Rummagene). Names were converted to human gene symbols, whatever the organism studied; row order is not kept.

Genes (141): ADM, ADORA2B, ADRB2, AKIRIN1, AKIRIN2, ALDH1A3, ANKRD37, AP3S1, AREG, ARTN, ATF3, BAZ1A, BCAR1, BCL10, BCL3, BHLHE40, BIK, BIRC3, BTG3, CAV2, CCDC71L, CCL20, CD69, CDC42EP2, CEBPB, CEBPD, CEP85L, CFB, CITED4, CLCF1, COL6A3, CSF3, CXCL1, CXCL2, CXCL3, CXCL8, CYP1A1, CYP1B1, DAPP1, DCUN1D5, DDIT4, DUSP1, DUSP11, DUSP4, DUSP5, EDN1, EGLN3, EHD4, ELF3, ELOC, EPGN, EPHA2, EREG, ERRFI1, FGF2, FOSL1, FOXC1, GADD45A, GEM, GNA15, GON4L, GPM6A, HBEGF, HK2, IER5, IL1B, IL6, IRAK2, IRF1, IRF2BPL, KIAA0930, KLF16, KLF4, LYN, MAFF, MAFG, MAP3K8, MAPK1IP1L, MIDN, MLX, MYC, NABP1, NCALD, NCOA7, NEURL3, NFKB2, NFKBIA, NFKBIE, NFKBIZ, NIFK, NINJ1, NKX3-1, NOCT, NR4A1, NR4A2, OSGIN1, PDP1, PHF23, PHLDA1, PIM1, PIM3, PLK2, PMAIP1, PPARA, PPP1R15A, PRDM1, PRELID3B, PROSER2, PTX3, RELB, RGS16, RIPK2, RLIG1, RND1, RND3, SAV1, SERTAD2, SGK1, SLC25A25, SNRNP27, SOCS3, SOX7, TICAM1, TIFA, TIPARP, TNFAIP2, TNFAIP3, TRIM47, TRMT10C, TRNT1, TTC9, TXNRD1, UBE2N, VEGFA, ZBED2, ZC3H12A, ZFP36, ZMYM5, ZNF217, ZNF302, ZPR1
Column: 41467_2019_11005_MOESM4_ESM.xlsx-6BvNI-ensembl_gene_id
Caption: strains. In comparison with non-infected epithelial cell cultures, infection with TIGR4 upregulated expression of **1**  Supplementary Data 1

Genes (145): ADM, ADORA2B, ADRB2, AKIRIN1, AKIRIN2, ALDH1A3, ANKRD37, AP3S1, AREG, ARTN, ATF3, BAZ1A, BCAR1, BCL10, BCL3, BHLHE40, BIK, BIRC3, BTG3, CAV2, CCDC71L, CCL20, CD69, CDC42EP2, CEBPB, CEBPD, CEP85L, CFB, CITED4, CLCF1, COL6A3, CSF3, CXCL1, CXCL2, CXCL3, CXCL8, CYP1A1, CYP1B1, DAPP1, DCUN1D5, DDIT4, DUSP1, DUSP11, DUSP14, DUSP4, DUSP5, EDN1, EGLN3, EHD4, ELF3, ELOC, EPGN, EPHA2, EREG, ERRFI1, FGF2, FOSL1, FOXC1, GADD45A, GEM, GNA15, GON4L, GPM6A, HBEGF, HK2, IER3, IER5, IFNGR2, IL1B, IL6, IRAK2, IRF1, IRF2BPL, KIAA0930, KLF16, KLF4, LYN, MAFF, MAFG, MAP3K8, MAPK1IP1L, MIDN, MLX, MYC, NABP1, NCALD, NCOA7, NEURL3, NFKB2, NFKBIA, NFKBIE, NFKBIZ, NIFK, NINJ1, NKX3-1, NOCT, NR4A1, NR4A2, OSGIN1, PDP1, PHF23, PHLDA1, PIM1, PIM3, PLK2, PMAIP1, PPARA, PPP1R15A, PPP1R18, PRDM1, PRELID3B, PROSER2, PTX3, RELB, RGS16, RIPK2, RLIG1, RND1, RND3, SAV1, SERTAD2, SGK1, SLC25A25, SNRNP27, SOCS3, SOX7, TICAM1, TIFA, TIPARP, TNFAIP2, TNFAIP3, TRIM47, TRMT10C, TRNT1, TTC9, TXNRD1, UBE2N, VEGFA, ZBED2, ZC3H12A, ZFP36, ZMYM5, ZNF217, ZNF302, ZPR1
Column: 41467_2019_11005_MOESM4_ESM.xlsx-6BvNI-external_gene_name
Caption: strains. In comparison with non-infected epithelial cell cultures, infection with TIGR4 upregulated expression of **1**  Supplementary Data 1

Genes (617): ABCB6, ABHD11, ABTB2, ADM, ADORA2A, ADORA2B, ADRB2, ADRM1, AEN, AGFG1, AKIRIN1, AKIRIN2, ALAS1, ALDH1A3, AMIGO2, AMOTL2, AMPD2, ANGPTL4, ANKK1, ANKRD33B, ANKRD37, AREG, ARF4, ARF6, ARHGDIA, ARHGEF2, ARL4C, ARL4D, ARL8A, ARMCX3, ARRDC3, ARTN, ASB1, ASB2, ASB6, ATF3, ATF4, ATG101, ATP6V0B, ATP6V0C, AVPI1, B4GALT3, BAK1, BARX2, BASP1, BAZ1A, BBC3, BCAR1, BCL10, BCL3, BDKRB1, BHLHE40, BID, BIK, BIRC3, BLOC1S4, BMP2, BMP4, BNC1, BPGM, BRIX1, BTG3, BYSL, C11orf24, C1orf216, C1orf52, C21orf91, C2CD4A, CARD19, CBR3, CBX4, CCDC59, CCDC71L, CCDC85B, CCL2, CCL20, CCN1, CCND1, CCND3, CCNL1, CD69, CD83, CDC42EP1, CDC42EP2, CDK2AP1, CDK9, CDKN1A, CEBPB, CEBPD, CEP85L, CFB, CFLAR, CGAS, CH25H, CHAC1, CIAPIN1, CITED2, CITED4, CLCF1, CLDN4, CLK3, CLTB, COA4, COQ10B, CSF1, CSF2, CSF3, CSNK1E, CSRNP1, CSTB, CXCL1, CXCL16, CXCL2, CXCL3, CXCL6, CXCL8, CYP1A1, CYP1B1, DAPP1, DBNDD2, DCTPP1, DCUN1D3, DCUN1D5, DDA1, DDIT3, DDIT4, DDX5, DESI1, DHRS9, DMRTA2, DNAJA2, DNAJB6, DNAJC17, DNTTIP2, DRAP1, DTX2, DUSP1, DUSP11, DUSP2, DUSP4, DUSP5, DUSP6, E2F6, EAF1, EDN1, EDN2, EEIG1, EFHD2, EFNB1, EGLN2, EGLN3, EGR1, EGR2, EHD4, EIF1AD, EIF4A1, EIF4A3, EIF5, ELF3, EMC6, EMD, EMP3, ENOPH1, EPGN, EPHA2, EPOP, EREG, ERRFI1, ESRRA, ETS1, ETS2, ETV3, EXOSC4, EZR, F3, FABP5, FAM89A, FARSA, FAS, FGF2, FOS, FOSB, FOSL1, FOSL2, FOXC1, FOXE1, FOXL2, FOXP4, FST, FXYD5, FZD5, GABPB1, GADD45A, GATA6, GCH1, GCLC, GDF15, GFPT2, GJB3, GJB5, GNA15, GPM6A, GRAMD2B, GRPEL1, GTF2E2, GTPBP4, HAS3, HBEGF, HCAR3, HCCS, HDAC2, HDIP1, HHEX, HILPDA, HINT3, HK2, HMOX1, HOXD11, HS3ST1, ICAM1, ICOSLG, IER2, IER5, IER5L, IFNGR1, IFNGR2, IFRD1, IGFBP1, IKBKE, IL1A, IL1B, IL32, IL36G, IL4R, IL6, INAFM2, INHBA, INPP1, IRAK2, IRF1, IRF2BP2, IRF2BPL, IRS2, ISG20L2, ITPKC, JMJD6, JOSD1, JUN, JUNB, JUND, KCTD11, KCTD5, KDM6B, KIAA0040, KIAA0930, KLF10, KLF16, KLF2, KLF4, KLF6, KRT18, LGALS1, LIF, LLPH, LMNA, LOC102723996, LOC122455342, LRFN4, LRG1, LRRC4, LRRC42, LRWD1, LSM12, LYAR, LYN, LYPLA2, LYSMD2, MAD2L1BP, MAFF, MAFG, MAFK, MAP2K3, MAP3K14, MAP3K8, MAPK1IP1L, MAPK6, MARS2, MED17, MFHAS1, MFSD2A, MIDN, MIMS1, MLF2, MLX, MOAP1, MOB3C, MREG, MRPL36, MRPS17, MSX2, MTFP1, MXD1, MYC, MYEOV, NAA10, NABP1, NAMPT, NAXE, NCBP2AS2, NCK1, NCOA7, NDUFAF4, NDUFV2, NEURL3, NFIL3, NFKB1, NFKB2, NFKBIA, NFKBIB, NFKBID, NFKBIE, NFKBIZ, NGF, NIBAN2, NIFK, NINJ1, NKIRAS1, NKX1-2, NKX3-1, NME1, NOB1, NOC4L, NOCT, NOL3, NOP10, NOP16, NOP2, NR0B1, NR4A1, NR4A2, NRARP, NTMT1, NUAK2, NUMBL, NXT1, OGFR, OSGIN1, OSGIN2, OVOL1, PAK1IP1, PARD6B, PCBP1, PDGFB, PDLIM2, PDLIM3, PDP1, PEA15, PEDS1, PELI1, PELO, PFDN2, PHF23, PHLDA1, PHLDA2, PIM1, PIM2, PIM3, PIP5K1A, PISD, PJA1, PLAU, PLAUR, PLEKHF1, PLEKHG3, PLK2, PLK3, PMAIP1, PML, PNO1, PNP, POFUT4, POLB, POLR1C, POLR2E, POLR3D, PPAN, PPM1G, PPP1R15A, PPP1R15B, PPP1R18, PPP1R2, PPP1R35, PPP1R3D, PPP2CA, PPP2R2A, PPRC1, PRDM1, PRELID1, PRELID3B, PRICKLE3, PRMT2IP, PROSER2, PRPF38B, PRR7, PRRX2, PRSS22, PRXL2B, PSMA7, PSMC4, PTGES, PTGS2, PTP4A3, PTRH2, PTS, PTX3, PWP2, RAB1A, RAB9A, RABGGTB, RAET1L, RAP2B, RARA, RASD1, RASSF1, RASSF10, RASSF7, RBM34, RBM4, RCAN1, RELA, RELB, RELT, RGCC, RGS16, RGS19, RHOB, RHOG, RHOV, RILPL1, RIPK2, RIT1, RLIG1, RMC1, RNASET2, RND1, RND3, RNF113A, RNF114, RNF126, RNF41, RPIA, RPP38, RPS19BP1, RRAD, RRP1, RRP7A, RTKN, S100A16, SACK1F, SAV1, SBNO2, SCYL1, SDC4, SDE2, SEMA4B, SERPINB8, SERTAD1, SERTAD2, SERTAD3, SGK1, SH2B3, SH2D3A, SH3BGRL3, SH3BP1, SH3TC1, SHB, SHROOM1, SIAH2, SIRAL1, SIRT7, SIX1, SLC16A3, SLC25A19, SLC25A25, SLC25A32, SLC25A33, SLC25A37, SLC25A4, SLC52A3, SLX9, SMAD3, SMIM3, SMOX, SMPD2, SNAPC1, SNRNP27, SOCS1, SOCS3, SOD1, SOWAHC, SOX7, SOX9, SP6, SPATA2L, SPINDOC, SPRY1, SPRY2, SPRY4, SPSB1, SRF, SRSF3, SRSF7, SRSF9, SRXN1, ST3GAL4, STARD5, STC2, STK17A, STK40, STX1A, STYK1, SULT1A4, SYNGR3, TAF13, TBC1D10A, TCIM, TENT5A, TERF2IP, TGFB1, TGIF1, THBD, THBS1, TICAM1, TIFA, TIGAR, TIMM17A, TINAGL1, TIPARP, TLCD3A, TLNRD1, TLX3, TM2D2, TMEM138, TMEM186, TMEM51, TMEM92, TMPRSS2, TNFAIP2, TNFAIP3, TNFRSF10A, TNFRSF10B, TNFRSF10D, TNFRSF12A, TNFRSF1A, TNFSF13, TNFSF15, TNFSF9, TNIP3, TOP1, TPPP3, TPRA1, TRA2B, TRABD, TRAF2, TRAF4, TRIM11, TRIM16, TRIM47, TRIP10, TRIP6, TRMT10C, TRMT5, TRNT1, TSC22D4, TSKU, TTC22, TTC9, TUBA4A, TWIST1, TXNRD1, UBC, UBE2N, UBL4A, UFSP1, UGCG, UQCC6, UTP23, UTP3, VDR, VEGFA, VPS37B, WDR73, WNT7B, WTAP, XBP1, YRDC, YWHAG, YY1AP1, ZBED2, ZBTB21, ZBTB7A, ZC3H12A, ZFAND5, ZFP36, ZFP36L1, ZNF217, ZNF296, ZNF326, ZNF408, ZNF48, ZNF513, ZNF57, ZNF581, ZNF593, ZNF598, ZNF787, ZNHIT2
Column: 41467_2019_11005_MOESM4_ESM.xlsx-23FvNI-ensembl_gene_id
Caption: strains. In comparison with non-infected epithelial cell cultures, infection with TIGR4 upregulated expression of **1**  Supplementary Data 1

Genes (624): ABCB6, ABHD11, ABTB2, ADM, ADORA2A, ADORA2B, ADRB2, ADRM1, AEN, AGFG1, AKIRIN1, AKIRIN2, ALAS1, ALDH1A3, AMIGO2, AMOTL2, AMPD2, ANGPTL4, ANKK1, ANKRD33B, ANKRD37, AREG, ARF4, ARF6, ARHGDIA, ARHGEF2, ARL4C, ARL4D, ARL8A, ARMCX3, ARRDC3, ARTN, ASB1, ASB2, ASB6, ATF3, ATF4, ATG101, ATP6V0B, ATP6V0C, AVPI1, B4GALT3, BAK1, BARX2, BASP1, BAZ1A, BBC3, BCAR1, BCL10, BCL3, BDKRB1, BHLHE40, BID, BIK, BIRC3, BLOC1S4, BMP2, BMP4, BNC1, BPGM, BRIX1, BTG3, BYSL, C11orf24, C1orf216, C1orf52, C21orf91, C2CD4A, CARD19, CBR3, CBX4, CCDC59, CCDC71L, CCDC85B, CCL2, CCL20, CCN1, CCND1, CCND3, CCNL1, CD69, CD83, CDC42EP1, CDC42EP2, CDK2AP1, CDK9, CDKN1A, CEBPB, CEBPD, CEP85L, CFB, CFLAR, CGAS, CH25H, CHAC1, CIAPIN1, CITED2, CITED4, CLCF1, CLDN4, CLK3, CLTB, COA4, COQ10B, CSF1, CSF2, CSF3, CSNK1E, CSNK2B, CSRNP1, CSTB, CXCL1, CXCL16, CXCL2, CXCL3, CXCL6, CXCL8, CYP1A1, CYP1B1, DAPP1, DBNDD2, DCTPP1, DCUN1D3, DCUN1D5, DDA1, DDIT3, DDIT4, DDX24, DDX5, DESI1, DHRS9, DMRTA2, DNAJA2, DNAJB6, DNAJC17, DNTTIP2, DRAP1, DTX2, DUSP1, DUSP11, DUSP14, DUSP2, DUSP4, DUSP5, DUSP6, DUSP8, E2F6, EAF1, EDN1, EDN2, EEIG1, EFHD2, EFNB1, EGLN2, EGLN3, EGR1, EGR2, EHD4, EIF1AD, EIF4A1, EIF4A3, EIF5, ELF3, EMC6, EMD, EMP3, ENOPH1, EPGN, EPHA2, EPOP, EREG, ERRFI1, ESRRA, ETS1, ETS2, ETV3, EXOSC4, EZR, F3, FABP5, FAM89A, FARSA, FAS, FGF2, FOS, FOSB, FOSL1, FOSL2, FOXC1, FOXE1, FOXL2, FOXP4, FST, FXYD5, FZD5, GABPB1, GADD45A, GATA6, GCH1, GCLC, GDF15, GFPT2, GJB3, GJB5, GNA15, GPM6A, GRAMD2B, GRPEL1, GTF2E2, GTPBP4, HAS3, HBEGF, HCAR3, HCCS, HDAC2, HDIP1, HHEX, HILPDA, HINT3, HK2, HMOX1, HOXD11, HS3ST1, ICAM1, ICOSLG, IER2, IER3, IER5, IER5L, IFNGR1, IFNGR2, IFRD1, IGFBP1, IKBKE, IL1A, IL1B, IL32, IL36G, IL4R, IL6, INAFM2, INHBA, INPP1, IRAK2, IRF1, IRF2BP2, IRF2BPL, IRS2, ISG20L2, ITPKC, JMJD6, JOSD1, JUN, JUNB, JUND, KCTD11, KCTD5, KDM6B, KIAA0040, KIAA0930, KLF10, KLF16, KLF2, KLF4, KLF6, KRT18, LGALS1, LIF, LLPH, LMNA, LRFN4, LRG1, LRRC4, LRRC42, LRWD1, LSM12, LYAR, LYN, LYPLA2, LYSMD2, MAD2L1BP, MAFF, MAFG, MAFK, MAP2K3, MAP3K14, MAP3K8, MAPK1IP1L, MAPK6, MARS2, MED17, MFHAS1, MFSD2A, MIDN, MIMS1, MLF2, MLX, MOAP1, MOB3C, MREG, MRPL36, MRPS17, MSX2, MTFP1, MXD1, MYC, MYEOV, NAA10, NABP1, NAMPT, NAXE, NCBP2AS2, NCK1, NCOA7, NDUFAF4, NDUFV2, NEURL3, NFIL3, NFKB1, NFKB2, NFKBIA, NFKBIB, NFKBID, NFKBIE, NFKBIZ, NGF, NIBAN2, NIFK, NINJ1, NKIRAS1, NKX1-2, NKX3-1, NME1, NOB1, NOC4L, NOCT, NOL3, NOP10, NOP16, NOP2, NR0B1, NR4A1, NR4A2, NRARP, NTMT1, NUAK2, NUMBL, NXT1, OGFR, OSGIN1, OSGIN2, OVOL1, PAK1IP1, PARD6B, PCBP1, PDGFB, PDLIM2, PDLIM3, PDP1, PEA15, PEDS1, PELI1, PELO, PFDN2, PHF23, PHLDA1, PHLDA2, PIM1, PIM2, PIM3, PIP5K1A, PISD, PJA1, PLAU, PLAUR, PLEKHF1, PLEKHG3, PLK2, PLK3, PMAIP1, PML, PNO1, PNP, POFUT4, POLB, POLR1C, POLR2E, POLR3D, PPAN, PPM1G, PPP1R15A, PPP1R15B, PPP1R18, PPP1R2, PPP1R35, PPP1R3D, PPP2CA, PPP2R2A, PPRC1, PRDM1, PRELID1, PRELID3B, PRICKLE3, PRMT2IP, PROSER2, PRPF38B, PRR7, PRRX2, PRSS22, PRXL2B, PSMA7, PSMC4, PTGES, PTGS2, PTP4A3, PTRH2, PTS, PTX3, PWP2, RAB1A, RAB9A, RABGGTB, RAET1L, RAP2B, RARA, RASD1, RASSF1, RASSF10, RASSF7, RBM34, RBM4, RCAN1, RELA, RELB, RELT, RGCC, RGS16, RGS19, RHOB, RHOG, RHOV, RILPL1, RIPK2, RIT1, RLIG1, RMC1, RNASET2, RND1, RND3, RNF113A, RNF114, RNF126, RNF41, RPIA, RPP38, RPS19BP1, RRAD, RRP1, RRP7A, RTKN, S100A16, SACK1F, SAV1, SBNO2, SCO2, SCYL1, SDC4, SDE2, SEMA4B, SERPINB8, SERTAD1, SERTAD2, SERTAD3, SGK1, SH2B3, SH2D3A, SH3BGRL3, SH3BP1, SH3TC1, SHB, SHROOM1, SIAH2, SIRAL1, SIRT7, SIX1, SLC16A3, SLC25A19, SLC25A25, SLC25A32, SLC25A33, SLC25A37, SLC25A4, SLC52A3, SLX9, SMAD3, SMIM3, SMN2, SMOX, SMPD2, SNAPC1, SNRNP27, SOCS1, SOCS3, SOD1, SOD2, SOWAHC, SOX7, SOX9, SP6, SPATA2L, SPINDOC, SPRY1, SPRY2, SPRY4, SPSB1, SRF, SRSF3, SRSF7, SRSF9, SRXN1, SSBP1, ST3GAL4, STARD5, STC2, STK17A, STK40, STX1A, STYK1, SULT1A4, SYNGR3, TAF13, TBC1D10A, TCIM, TENT5A, TERF2IP, TGFB1, TGIF1, THBD, THBS1, TICAM1, TIFA, TIGAR, TIMM17A, TINAGL1, TIPARP, TLCD3A, TLNRD1, TLX3, TM2D2, TMEM138, TMEM186, TMEM51, TMEM92, TMPRSS2, TNFAIP2, TNFAIP3, TNFRSF10A, TNFRSF10B, TNFRSF10D, TNFRSF12A, TNFRSF1A, TNFSF13, TNFSF15, TNFSF9, TNIP3, TOP1, TPPP3, TPRA1, TRA2B, TRABD, TRAF2, TRAF4, TRIM11, TRIM16, TRIM47, TRIP10, TRIP6, TRMT10C, TRMT5, TRNT1, TSC22D4, TSKU, TTC22, TTC9, TUBA4A, TWIST1, TXNRD1, UBC, UBE2N, UBL4A, UFSP1, UGCG, UQCC6, UTP23, UTP3, VDR, VEGFA, VPS37B, WDR73, WNT7B, WTAP, XBP1, YRDC, YWHAG, YY1AP1, ZBED2, ZBTB21, ZBTB7A, ZC3H12A, ZFAND5, ZFP36, ZFP36L1, ZNF217, ZNF296, ZNF326, ZNF408, ZNF48, ZNF513, ZNF57, ZNF581, ZNF593, ZNF598, ZNF787, ZNHIT2
Column: 41467_2019_11005_MOESM4_ESM.xlsx-23FvNI-external_gene_name
Caption: strains. In comparison with non-infected epithelial cell cultures, infection with TIGR4 upregulated expression of **1**  Supplementary Data 1

Genes (1063): ABCF2, ABHD11, ABTB2, ADAMTS16, ADARB1, ADIPOR1, ADM, ADO, ADORA2A, ADORA2B, ADRB2, ADRM1, AEN, AFAP1, AFG2B, AGFG1, AHR, AKAP17A, AKIRIN1, AKIRIN2, ALAS1, ALDH1A3, ALS2, AMD1, AMIGO2, AMMECR1L, AMOTL2, AMPD2, ANGPTL4, ANKK1, ANKRD33B, ANKRD37, ANKRD40, ANXA7, AREG, ARF1, ARF4, ARF6, ARHGAP17, ARHGAP32, ARHGDIA, ARHGEF2, ARHGEF35, ARID3B, ARID5A, ARIH1, ARL14, ARL4C, ARL4D, ARL5B, ARL8A, ARMCX3, ARPC4, ARPC5L, ARRDC2, ARRDC3, ARSJ, ARTN, ASB1, ASB2, ASB6, ATF3, ATF4, ATG101, ATP1B1, ATP6V0B, ATP6V1G1, AVL9, AVPI1, AZIN1, B3GNT2, B3GNT5, B4GALT3, B4GALT5, BACH1, BAG5, BARX2, BASP1, BATF3, BAZ1A, BBC3, BCAR1, BCAR3, BCCIP, BCL10, BCL2A1, BCL3, BDKRB1, BEX5, BHLHE40, BICD1, BICD2, BID, BIK, BIRC3, BLOC1S4, BMP2, BMP4, BNC1, BPGM, BRIX1, BTG1, BTG2, BTG3, BYSL, BZW1, C11orf24, C14orf119, C1GALT1, C1orf52, C21orf91, C2CD4A, C3orf38, C6orf62, C9orf72, CA2, CAB39, CACNB1, CAMSAP2, CASP7, CAV2, CBARP, CBX4, CCDC59, CCDC71L, CCDC85B, CCDC86, CCL2, CCL20, CCN1, CCN2, CCND1, CCND3, CCNL1, CCNT1, CCT2, CD274, CD55, CD69, CD83, CDC42EP1, CDC42EP2, CDC42SE1, CDK2AP1, CDK9, CDKN1A, CDR2, CDV3, CDYL, CEBPB, CEBPD, CEBPG, CEP85L, CFAP20, CFB, CFL1, CFLAR, CGAS, CH25H, CHAC1, CHIC2, CHMP2B, CHST15, CHST3, CHSY1, CIAPIN1, CISH, CITED2, CITED4, CLCF1, CLDN1, CLDN4, CLDN7, CLDND1, CLK3, CLP1, CMC2, CNKSR3, CNST, COA4, COQ10B, CPEB2, CRK, CSF1, CSF2, CSF3, CSNK1E, CSNK2B, CSRNP1, CSRNP2, CSTB, CXCL1, CXCL2, CXCL3, CXCL6, CXCL8, CYCS, CYP1A1, CYP1B1, CYRIB, CYSTM1, CYTH2, DAP3, DAPP1, DCUN1D3, DCUN1D5, DDA1, DDIT3, DDIT4, DDX21, DDX47, DDX5, DEDD2, DENND3, DHRS9, DHX15, DIMT1, DLX2, DMRTA2, DMWD, DNAAF2, DNAH14, DNAJA2, DNAJB1, DNAJB4, DNAJB6, DNAJC2, DNAJC25-GNG10, DNTTIP2, DOK7, DPH3, DPM1, DRAP1, DTX2, DUSP1, DUSP10, DUSP11, DUSP16, DUSP2, DUSP4, DUSP5, DUSP6, DUSP7, DUSP8, DYNLT3, E2F3, E2F5, E2F6, EAF1, EAF2, ECE2, EDN1, EDN2, EEIG1, EFHD2, EFNB1, EGLN3, EGR1, EGR2, EGR3, EHD1, EHD4, EHF, EIF1AD, EIF1AX, EIF1B, EIF3J, EIF4A1, EIF4A3, EIF4E, EIF5, EIF5A, EIF5AL1, EIF6, ELF3, ELOC, ELOVL5, EMC6, EMD, EMG1, EMP1, EMP3, ENC1, ENO3, ENOPH1, EPB41L5, EPGN, EPHA2, EPOP, EREG, ERN1, ERRFI1, ESRRA, ETF1, ETS1, ETS2, ETV3, EXOSC4, EZR, F2RL1, F3, FAM107B, FAM110C, FAM131A, FAM221A, FAM89A, FARSA, FAS, FBXL13, FBXO28, FDX1, FEM1C, FEZ1, FGF2, FHL3, FJX1, FOS, FOSB, FOSL1, FOSL2, FOXC1, FOXC2, FOXD1, FOXE1, FOXL2, FOXP4, FRMD8, FST, FUT1, FXR2, FZD5, GABPB1, GADD45A, GATA6, GCH1, GCLC, GDF15, GDI1, GEM, GFPT2, GFUS, GJA3, GJB2, GJB3, GJB4, GJB5, GNA15, GNL2, GNL3, GPAT3, GPATCH2, GPATCH2L, GPM6A, GRAMD2B, GRPEL1, GRPEL2, GSPT1, GTF2A2, GTF2B, GTF2E1, GTF2E2, GTF2F2, GTPBP4, H3-3B, HAPSTR1, HAS2, HAS3, HBEGF, HCAR3, HCCS, HDAC2, HDAC9, HDIP1, HES1, HHEX, HIF1A, HINT3, HIVEP1, HIVEP2, HK2, HMGCR, HMGCS1, HNRNPA0, HNRNPAB, HOXA1, HOXD11, HOXD13, HPS5, HRH1, HS3ST1, HSPA13, HSPE1, ICAM1, ICOSLG, ID1, IDH3A, IDI1, IER2, IER5, IER5L, IFIT5, IFNGR1, IFNGR2, IFRD1, IGFBP1, IKBKE, IL11, IL1A, IL1B, IL1RN, IL32, IL36G, IL4R, IL6, IL7R, INAFM2, INHBA, INO80B, INPP1, INSIG1, IPPK, IRAK2, IRF1, IRF2BP2, IRF2BPL, IRF3, IRF6, IRS2, ISG20, ISG20L2, ITGB8, ITPKC, ITPRIP, IWS1, JMJD6, JOSD1, JUN, JUNB, JUND, KBTBD2, KCMF1, KCNK1, KCTD10, KCTD11, KCTD5, KCTD6, KDELR2, KDM6B, KIAA0040, KIAA0930, KLC2, KLF10, KLF16, KLF2, KLF3, KLF4, KLF5, KLF6, KLF7, KLHL5, KRAS, KRR1, KRT18, KRT80, L3HYPDH, LARP4, LARP4B, LARP6, LCMT2, LDLR, LGALSL, LIF, LIN7C, LIPG, LMNA, LMO2, LOC102723996, LOC102724428, LOC122455342, LONRF1, LONRF3, LPAR6, LRATD2, LRCH1, LRCH4, LRFN4, LRG1, LRIF1, LRRC4, LRRC42, LRRC8A, LRRC8C, LSM12, LYAR, LYN, LYPLA2, LYSMD2, MAD2L1BP, MAFF, MAFG, MAFK, MAK16, MANF, MAP1LC3B, MAP2K3, MAP3K14, MAP3K8, MAP3K9, MAP7D1, MAPK1IP1L, MAPK6, MAPKAPK2, MAPRE1, MARS2, MAX, MCL1, MDFI, MDM2, MED17, MEF2D, METTL23, METTL2A, MFHAS1, MFSD2A, MID1IP1, MIDN, MIMS1, MLX, MMD, MOAP1, MOB3C, MOSMO, MPHOSPH6, MPZL3, MREG, MRPL14, MRPS17, MRPS23, MSANTD7, MSC, MSMO1, MSX2, MTAP, MTHFD2, MXD1, MYADM, MYC, MYD88, MYEOV, N4BP1, NAA10, NAB1, NAB2, NABP1, NAF1, NAMPT, NANP, NAXE, NCK1, NCOA7, NDEL1, NDUFAF4, NDUFAF5, NDUFV2, NECAP1, NEURL3, NFAT5, NFE2L2, NFIL3, NFKB1, NFKB2, NFKBIA, NFKBIB, NFKBID, NFKBIE, NFKBIZ, NGF, NGRN, NIBAN2, NIFK, NINJ1, NIP7, NKIRAS1, NKX1-2, NKX3-1, NMD3, NME1, NOAZFP, NOCT, NOP10, NOP16, NOP2, NOPCHAP1, NR4A1, NR4A2, NRARP, NRAS, NRBF2, NTMT1, NUAK2, NUDCD1, NUDT4, NUFIP2, NUMBL, NUP153, NUP35, NUS1, NXT1, ODR4, OSGIN1, OSGIN2, OTUD6B, OVOL1, PAFAH1B1, PAK1IP1, PANX1, PAPOLA, PARD6B, PCBP1, PCGF1, PDE12, PDE9A, PDGFB, PDLIM2, PDLIM3, PDP1, PDXP, PEA15, PEDS1, PELI1, PELO, PER2, PFDN2, PHF20, PHF23, PHLDA1, PHLDA2, PICALM, PIGA, PIM1, PIM2, PIM3, PIP5K1A, PISD, PITPNB, PJA1, PLA2G4A, PLAGL2, PLAT, PLAU, PLAUR, PLD6, PLEK2, PLEKHA3, PLEKHG3, PLK2, PLK3, PMAIP1, PML, PMPCA, PNO1, PNP, PNPT1, POFUT4, POLB, POLR1C, POLR1G, POLR3D, POMP, PPAN, PPARG, PPARGC1B, PPAT, PPFIA3, PPME1, PPP1R15A, PPP1R15B, PPP1R18, PPP1R2, PPP1R35, PPP1R3B, PPP1R3D, PPP2CA, PPP2CB, PPP2R1B, PPP2R2A, PPP2R2D, PPP3R1, PPRC1, PPTC7, PRDM1, PRELID1, PRELID3B, PRICKLE3, PRICKLE4, PRKD2, PRMT1, PRMT2IP, PROSER2, PRPF18, PRPF38B, PRR7, PRRX2, PRSS22, PSMA7, PSMC4, PSMC6, PSMD6, PSME3, PTAR1, PTGS2, PTHLH, PTP4A1, PTP4A3, PTRH2, PTS, PTX3, PUM3, PURB, PWP2, R3HDM4, RAB12, RAB18, RAB1A, RAB21, RAB5A, RAB9A, RABGGTB, RAET1L, RALA, RAMAC, RAP2B, RAP2C, RARA, RASD1, RASSF1, RASSF10, RBBP6, RBM34, RBM8A, RCAN1, REL, RELA, RELB, RELT, RGCC, RGS16, RGS19, RHOB, RHOG, RHOV, RHPN2, RILPL1, RIOK1, RIPK2, RLF, RLIG1, RLIM, RMC1, RND1, RND3, RNF114, RNF126, RNF138, RNF145, RNF19B, RNF25, RNF41, RPAP2, RPF1, RPF2, RPIA, RPP38, RRAD, RRAS2, RRP1, RRP8, RRP9, RTKN, RUNX1, RWDD4, S100A16, SACK1G, SAMD8, SAP30BP, SAV1, SBDS, SBNO2, SCAF4, SDC4, SDCBP, SDE2, SDR16C5, SEC24A, SEMA4B, SEMA7A, SENP5, SERPINA3, SERPINB5, SERPINB8, SERTAD1, SERTAD2, SERTAD3, SETD3, SFN, SGK1, SGPP2, SH2B3, SH2D3A, SH3BGRL3, SH3BP4, SH3TC1, SHISA2, SIK1, SIK2, SIMC1, SINHCAF, SIPA1, SIRAL1, SLC16A3, SLC20A1, SLC25A17, SLC25A25, SLC25A32, SLC25A33, SLC25A37, SLC2A3, SLC2A6, SLC38A2, SLC41A1, SLC52A2, SLC52A3, SLC71A1, SLC7A11, SLC7A7, SLCO4A1, SMAD3, SMIM12, SMIM13, SMIM15, SMIM3, SMNDC1, SMOX, SMURF1, SNAI1, SNAPC1, SNRNP27, SNX16, SNX18, SNX9, SOCS1, SOCS3, SOCS4, SOWAHC, SOX13, SOX7, SOX9, SP6, SPAG1, SPATA2, SPATA2L, SPINDOC, SPRED2, SPRING1, SPRR2D, SPRY1, SPRY2, SPRY4, SPSB1, SRA1, SRF, SRFBP1, SRP19, SRSF3, SRSF7, SRXN1, SSH1, ST3GAL1, ST3GAL4, STARD4, STK17A, STK40, STRAP, STX11, STX1A, STX6, STYK1, STYX, TAF13, TAF1A, TAF7, TAP1, TBC1D10A, TBK1, TCEAL9, TCIM, TDG, TENT5A, TERF2IP, TEX10, TFAP2A, TFAP2C, TFE3, TFG, TGDS, TGFA, TGFB1, TGIF1, TGIF2, THBD, THBS1, TIAL1, TICAM1, TIFA, TIGAR, TIMM17A, TIMM8A, TINAGL1, TIPARP, TLCD1, TLCD3A, TLNRD1, TLR2, TM2D2, TM4SF1, TMEM102, TMEM156, TMEM161B, TMEM165, TMEM167A, TMEM171, TMEM265, TMEM41A, TMEM41B, TMEM51, TMEM88, TMEM92, TMPRSS2, TNFAIP2, TNFAIP3, TNFRSF10A, TNFRSF10B, TNFRSF10D, TNFRSF12A, TNFRSF1A, TNFSF13, TNFSF15, TNFSF18, TNFSF9, TNIP3, TOB1, TOB2, TOP1, TOR1A, TP53RK, TPBG, TPPP3, TPRA1, TRA2B, TRABD, TRAF2, TRAF3, TRAF4, TRAPPC4, TRAPPC6B, TRIM11, TRIM13, TRIM16, TRIM47, TRIP10, TRIP6, TRMT10C, TRMT5, TRNT1, TSC22D1, TSC22D2, TSKU, TSLIG2, TTC9, TUBA4A, TUBB2A, TVP23B, TWIST1, TXNRD1, TYW2, TYW5, UBC, UBE2B, UBE2D1, UBE2F, UBE2J1, UBE2M, UBE2N, UBE2W, UBL4A, UBLCP1, UBQLN1, UCK2, UFSP1, UGCG, UGP2, ULBP2, UQCC6, URB2, USP12, USP36, USP45, UTP25, UTP3, VASP, VDAC2, VDR, VEGFA, VGF, VPS26C, VPS37B, WBP2, WDR26, WDR33, WDR75, WNT7A, WNT7B, WTAP, WWC1, XBP1, YOD1, YRDC, YTHDF1, YWHAG, ZBED2, ZBTB21, ZBTB7A, ZC3H12A, ZC3H12C, ZCCHC3, ZFAND5, ZFP36, ZFP36L1, ZFPM1, ZIC5, ZMYM5, ZNF121, ZNF217, ZNF267, ZNF326, ZNF345, ZNF35, ZNF394, ZNF410, ZNF513, ZNF562, ZNF57, ZNF593, ZNF597, ZNF598, ZNF639, ZNF706, ZNF800, ZNFX1, ZNHIT6, ZSWIM4, ZSWIM6, ZUP1
Column: 41467_2019_11005_MOESM4_ESM.xlsx-TIGR4vNI-ensembl_gene_id
Caption: strains. In comparison with non-infected epithelial cell cultures, infection with TIGR4 upregulated expression of **1**  Supplementary Data 1

Paper: PMC6635362 (part 1 of 2)
